Paper: PMC11218660 (part 1 of 2)
Gene lists read by software from the paper's tables and supplementary files (Rummagene). Names were converted to human gene symbols, whatever the organism studied; row order is not kept.

Column: NIHMS2001652-supplement-Supplemental_Data__1.xlsx-3750_MPRA_ATAC_regions-gene
Genes (1735): SLC38A2 ADCY7 POFUT2 PDCD6IP LAPTM4B BAMBI ETNK1 NCOA2 PPP6R3 PRRC1 HRH3 ADAMTS1 SNX5 CMTR1 BOD1L1 ARL6IP6 CCNYL1 SOX4 EMP1 OSBPL9 JPH2 A4GALT CRTAP SPRY1 YPEL2 SNX3 DHX15 MBNL2 ATP11A PNRC1 NDN KTN1 CENPE FLNB PRDX3 LHPP VCAN RYK ANTXR2 NIPBL HNRNPF NEK7 PTP4A2 CUL2 WASL FERMT1 STAG1 CTNNA1 THBS1 TPM1 LPP NEBL YEATS2 IFT43 SMIM14 DLK1 WBP1L CCDC34 FBLN1 SDCBP TMEM200A ECE1 PPP1R12B GSE1 RCAN2 PREP ANKRD17 DDX1 EPB41L2 PHF3 STX12 WARS2 SUCLG1 UNC93B1 LRRC42 KCNE1 CXADR MAPKAPK2 PARP8 ATE1 GLRX3 CAMTA1 TRIM55 PLK2 ATPSCKMT RGS16 DYNC1LI1 COXFA4 PHLDB2 ABHD16B MAPRE2 PAPOLA CDC23 RALGAPA2 DAP TSNARE1 BAZ2A ZNF609 CCDC59 FN1 PCTP SH3RF1 HNRNPA1 PPP1CB DOCK9 CHCHD3 BCL2L11 CREB3L1 GSK3B DKK3 RRAS2 DYSF METTL4 MAST4 RASSF3 GSTM3 ANP32B PTPRD CYYR1 KCNK1 NAA20 IL31RA PKIA FOXC1 UTP25 VGLL3 CUL1 FOXD3 CHD7 MARS2 CYFIP1 MFHAS1 CD200 TMED8 AMN1 CAT CHN1 OSBPL3 MPP2 SMAGP RUNX1T1 PPP1R14A CLU TGFBR1 ABCE1 SERBP1 DNAAF10 LYSMD3 DUSP1 TRAP1 ACER2 CRYBG3 PTPN23 PPP1R3C TNRC18 LGMN GOLIM4 PPP3CA DIPK2A ZCCHC2 TSPEAR L3MBTL2 ARL4A RBPMS NUP205 PUM2 TPCN1 USP47 MRPL45 PAQR9 SATB2 TAF1B PDE6B RABGAP1L SMAD3 ATP7B PPP1R9A DAAM2 KLC1 LAMA4 CTNNA2 RTN3 ANK3 RELL1 TLE3 SREK1 DHFR SREBF2 FURIN MTMR3 LPGAT1 CCDC102A BMP7 MBTPS1 ERI3 ZNF395 HTR7 OLA1 GPD2 RNF7 PAM BTBD9 EIF4EBP1 ATP6V1G1 STK10 LHX4 VIM IGSF3 HEG1 BNIP3L MAPK14 SYNE2 VAPA TRHDE CTDP1 TECPR2 TRIM32 NRIP1 CDH11 ADRA2C FNBP1L ENSA EGLN1 RPS27A PLOD2 TMEM130 DCTN6 FAT3 XPR1 CCDC88C APBB2 SNAI3 FOXO1 RCSD1 APC SMARCA2 SERTAD4 TSN CSNK1D TGDS FKTN RNF216 RPS3 IDE DUSP7 IGF2BP2 MT1G RCAN1 NREP FSTL1 COL6A6 PPP2R1B TRAK1 KAT6A TMOD3 MAP4K4 TMED10 CDK1 TNS3 FOXI2 MYO9B MAD1L1 MBNL1 AMOTL2 NLRP10 DIP2B UTRN ENHO PTK7 SLC25A52 LANCL1 TSC22D1 ATP6V0A1 MMD TBX5 BCL9 MITF FOXB1 ARHGAP21 MAP1LC3A BZW2 ZNF292 MB ZHX2 TSTD2 ACOX3 NAV2 LTBP1 CCNG1 KCNJ5 TMCC2 SS18 PRPF40A HMOX2 DMXL1 ASCC2 MRTFB QTMAN KIFAP3 MARCKS SPECC1 KIAA0232 CORIN USO1 RHOQ IPO5 CWC15 FIP1L1 ATP5MC1 MORF4L1 SCARB1 EPHA4 RFX1 AMD1 MAN1A2 ZNF552 LMF2 CSNK2A1 ELAVL2 TACC2 PALLD PDE6D TGM2 IRS1 CLDN3 CASD1 WWC1 BAG3 GRB2 CRCP NOTCH2 LHFPL4 PLXNA1 EIF5AL1 AGAP5 EPHB1 CDK5RAP2 MMP15 COL5A2 ZNF502 MZT1 COL4A1 RND3 GABRB3 RPTOR NUDT12 AKAP13 CERS1 IQCJ-SCHIP1 SNRK FAM133B BTF3 SYN3 CASKIN1 AP3B1 UGT8 TRIM62 FAM20A NSD1 SOX9 DDX50 CTNND2 IL34 RASEF METTL2B URI1 EPHA7 SSBP2 DDX24 LRRC8D TXLNB TRAK2 GLUL PLN FKBP1A NPTN SPARCL1 BBS9 FAM174B FLT1 PKDCC PPM1A IRF2BPL CYB561D1 MAP1B PHF14 GRID2 TMEM127 STOX2 TLE1 PSMD14 MBD2 FAAH INSYN1 GOT2 AXIN2 CABLES1 ARL5A ZNF608 SULF1 POMZP3 ACTC1 PPM1K DOCK5 SLC25A51 PTPRM ANKRD11 PPP4R1 IGF2BP1 SLIT3 GTF2H5 AP2A2 EHBP1 ETV1 PELI2 PHLPP2 PFKP PCDHAC2 ARFIP1 ZNF777 SYNE1 DTNBP1 ALS2CL UBIAD1 ACTN1 UNC5A PRPF39 HSPA12B TMEM64 GLS PYGB GORAB TOP1 HMGB1 CALD1 SLC2A1 OXCT1 AFG3L2 MCC DAB2 CLINT1 RBM17 PWWP2B OPA3 PIK3R3 LAMB1 YAP1 IRX1 FTO TGFBR2 CKAP4 SNTB1 RIOK2 PTP4A1 TTC39C TEX2 SMURF2 POSTN GIPR MPHOSPH8 PSMA5 SPTBN1 RFXAP ZZEF1 ZDHHC11 KIF26B TNS1 BUD13 ZNF184 MAP4 TJP2 PKIG RPS6KA2 SLC25A19 RAB10 TOM1L1 MAX DNAJC11 STARD7 HIGD2A KLF6 GLRX C5orf15 ATXN10 TGOLN2 MPDZ UBP1 UBR5 CSMD2 DLG5 IVNS1ABP FRY DSE TEAD1 ADAM9 GJA5 SPATS2L NEURL1B DNAJC15 PACS1 LRIF1 ZNF277 DDX31 ANK1 SEMA6D AKAP12 SWAP70 RXRA POLE4 CENPF EVC2 KIF13A MYH10 RBX1 SYT1 IPMK GUCY1A1 CACNA1A B3GALNT1 CTDSPL TRIM44 STAB1 MFSD1 LAP3 BRI3 WDR1 BDNF CHRNB1 CREB3L2 RAPGEF1 OTUD7B MEIS2 GUCY2C HERPUD1 ASPH LDLRAP1 PCDH7 MEF2B TBC1D1 ARHGAP22 MYCBP2 ACBD7 RPL38 ICOSLG ITPR1 CEP170 MKI67 PRDM10 ADAM19 LSM14A SH3PXD2A DCAF5 TNFRSF8 NODAL MLLT10 FKBP5 DUSP16 ATR CCNH GDAP1L1 COX7A2 NCAPH EBAG9 TGFBR3 TOMM7 UNC5D PRICKLE1 CRIM1 RERE SLC25A37 ANKRD26 SH3PXD2B ANGPTL2 USP10 ANKDD1A LAPTM4A CGNL1 SH3GLB1 CEP350 CRBN RBBP4 ATF7IP COL1A2 MAP1LC3B2 TRPC4AP ARL8B MRM1 FANCE LMTK2 ITGA6 CEP120 JARID2 IER5 RBFOX2 SLC12A7 CDH13 ITPR2 DLD ACOT7 PPP1R12A HNRNPLL MTSS1 ATP1B3 ZNF148 FICD NLGN1 DAZL GULP1 RPL7 ARL14EP MBIP MTCL2 CAPN2 LMNB1 ADCY2 TRAPPC9 PPARGC1A HAND2 CADM3 FBXO2 MMP16 TMEM131 GNG13 TTLL5 FLRT2 CCDC61 SAMD4A NCOA3 SYCE1L GNG7 ZNF579 ADAMTS9 LIN9 PGAP1 KLF10 SRPK2 JAG1 SPOPL SNX8 PICALM STAT5A NKAIN1 WLS EML1 CLSTN1 ARRDC3 CLIP4 NUBPL COBL UQCR10 VPS13B SCD CRY1 NDST1 KCND2 DPYSL2 ZBED11 CDV3 PHETA1 CHAC1 BACH1 MSH6 SPTAN1 PPP1R3B RIPK4 ACO1 USP13 CACNB2 PLCD3 HK2 CAMK2A CACUL1 CORO6 ATP2A2 HERC2 ADSL COPS8 HSDL2 PGM1 PDE4B STON2 MMP2 ATP2B4 AMOTL1 NCKAP1 MAST2 PTBP2 HIPK3 FAR1 RASSF8 LMOD2 THADA SNCA CITED2 NDUFV2 ZFR SUCLA2 FOXI3 CELSR1 CYP2R1 EXOC4 RPL37A WASF2 OSBPL1A MFGE8 DLC1 BNC2 ARID5A COL4A2 ARFGAP2 TSPAN2 STT3B ITGA9 PWWP2A TOLLIP CD36 CGGBP1 NCAM1 VPS41 KLHL23 RBMS3 HIP1 SLC35C1 GPR3 DCBLD2 ZNF682 ITSN1 NR2F2 MSI2 MRPS23 SMARCAD1 KALRN NEDD4L EXOC5 ACAA2 PSMC1 LAMC1 BBX SHANK2 GOT1 ACTN4 ZNF445 TANC2 ATAD1 ADAMTS8 NEO1 PRSS16 EPB41L3 JAM2 PPP2R2B CREBBP PPP2R3A SLITRK3 RAD18 PARP11 ABHD5 PREX2 DSP ALDH1B1 SARDH SRD5A3 CP TJP1 U2SURP SFRP1 AKAP6 ADAMTS4 ELK3 ARHGAP29 RPS29 IRAK1BP1 ANO5 PEBP1 TMEM242 LGR4 C1orf115 PPFIA3 GJA1 BTG1 SYPL1 KBTBD8 XYLT1 TMEM33 RNF182 EXT1 DLG1 BMP10 TNFAIP2 DAGLB ZNF217 DHRS7B KCNC3 MEF2C VRK3 SH3BP4 PRORP ESD LSM6 KDM3A RHOBTB1 HMGA2 E2F6 RHBDL3 GALNT2 SEL1L WDR11 OXA1L MET KNDC1 SUCLG2 GATA4 RPN2 HHIPL1 ITM2B RHOB CAP2 PDZD2 PRDM5 EPAS1 FILIP1 EMILIN2 SNRPN MMP17 RTP1 SETMAR SPINT2 ADIPOR2 ALCAM GLI3 FAM111B MTUS2 CSTPP1 IGSF21 NRXN1 FSCN1 GLCCI1 RASL11B NRCAM HUNK SMURF1 DMAC2L PPFIBP1 RBM46 LCORL TLE4 ELP3 RYR2 FBXW11 COL16A1 KLF15 MYLK3 PSAT1 TUBB6 RAB19 HNRNPA3 SNCAIP MEIS1 GNAQ MACF1 BRD4 RAB38 MACIR SSR1 CDKAL1 SYT2 CCNY VDAC1 ADD3 PSMD7 AKAP1 CHD2 SDK1 NELL2 UBR3 CSRP2 PHF21A DAD1 ULK4 SH2B2 F2R UBE2O ENTPD4 USP15 HECTD1 LMO7 IGHMBP2 ADCY8 RAB39A WWC2 LRRCC1 RAC1 RGMA CACNB3 TCF4 A2ML1 BPTF RBM20 PTPRK LDLRAD3 LRFN1 PON2 RASA3 TFAP2C HMBOX1 ITLN2 PRIM2 HDAC9 MAP2K6 ETV6 DIP2C IRX2 SRSF3 PIK3R1 ERC1 PPP1R2 TFPI POT1 RPP40 GMFB SYT7 DOCK1 GRB14 DAAM1 ANO6 MYH14 NDUFS4 SLC9A8 KANK1 EIF3H SIPA1L1 SYT14 SPPL3 WDR72 C11orf71 DPP10 NTN1 MYOZ2 ZBTB46 DCP1A TRAPPC10 SULF2 ETAA1 BMPR1A KLF4 NUAK1 FDFT1 MYL12B MLXIP RTN4 ARID1B UBAP2 KDM4B ATP8A2 SACK1F PSMG1 SEC14L5 KLHDC4 CDC14A CDH4 PTPN9 SCARF2 PITRM1 SETD7 SEMA4A GAL3ST1 SUFU SPTBN2 SLC36A1 SMTN RASA1 ITFG1 APP VCL PRCC HOMER1 TRIB2 IFNGR2 AAK1 CCDC112 CUX1 ZMIZ1 EEA1 PHACTR2 OSTF1 FAM114A1 MKLN1 GHITM UNC13B MPC2 BET1 RAB3GAP1 FBXW2 NET1 PAK2 HIBADH LARP1B CAPZB SCMH1 LDB2 ADAT2 PLEKHO2 GTPBP2 AK2 PTTG1 RREB1 MAD2L1 TRIO PACSIN2 CAV1 TNRC6B BUB1B GOLGA7 TSPAN9 ARHGAP31 RPL22L1 SLC7A1 TMEM65 MIB1 PSMB2 RAI1 B3GALT5 GNAS GBF1 CPSF2 CCPG1 MAGI2 SERGEF FAM114A2 GARRE1 TMEM14C PRKCA CHD6 EXT2 CUL5 OSBPL8 PDE5A IGFBP3 GPRIN2 ADNP PDLIM5 SNX27 TNRC6A SLC2A14 KHDRBS3 GASK1B INSR BDH1 HMCN1 CHDH MRPS6 ATP1A1 RAP1GAP IER3IP1 ALPG ITGB5 LRRFIP2 CIB1 PLIN3 SORD EFR3A GBE1 FAT4 PHC2 AHCYL1 RTN4IP1 UBAP1 MGMT DDX47 CABP7 ADRA2A COA8 SHISA9 ARHGEF4 DLGAP3 RAF1 MDH1 CDH5 GAS1 CMTM3 ZNF521 AKIRIN2 ITSN2 PKN2 PLA2G6 RTN4RL2 ZNF621 NUFIP1 SLC6A6 SCAF11 UBE2G1 S100A10 TEX15 SHF ACTB ETS2 ZNF827 C1orf21 ARHGAP8 ST3GAL1 CCSER2 NGFR DSG2 PRKCB PI4KB CWC27 PITPNB SIPA1L3 ADAM10 NALF1 PPM1H TMEM181 ATXN7L1 POPDC1 CAPZA2 PRKAR1B SHROOM3 CRACD TECR WDR26 PDLIM1 PLBD1 TTC9 ID2 B4GALT1 TCEA1 MAGI3 FBXO33 FIGNL2 APBA2 MARK3 ICA1 RAB11A FRMD4A UBE2H MTUS1 TOM1L2 COMMD1 USP25 ZC3H4 EPC1 SRRM1 BCAR1 USP6NL CLK4 DCN ADCY5 NUP93 TLN2 CYB5A ABLIM1 MEF2A DOCK2 QDPR INO80D STK39 CCN4 LARP1 WIPI1 THBS4 ZWINT CAND1 SFMBT1 COL5A1 CTTNBP2NL ARPC3 XIRP1 ASAH1 SEC23A NPPB XBP1 MPC1 ZBTB20 AZIN1 NRP1 CACNA1B ZEB2 GPBP1 FAM168B NDUFA12 SLAIN1 HM13 VDAC2 TERF2 CTNND1 EDARADD HS6ST1 UST TBCEL CCNI MAFA EIF4G3 SOX11 ANP32D FBXO11 FRYL KAT6B MME LMO4 ZFAND5 CCNL1 KPNA3 COL23A1 SRRM3 TFRC NCOR2 ZBTB17 POFUT3 PCDHB2 NDUFB4 PLEKHA6 PIGK TNNI3K RNF19B FRAS1 KIF2A FOXP1 EIF2S2 SSPN FREM2 PIN1 DPYSL3 ZNF595 DENND2B C1D PIAS1 PDPN SOX2 CLEC16A GAK HERC1 IGFBP5 PTP4A3 FASN VGLL4 STMN3 CLIC5 FBRSL1 SLC24A2 SERTAD1 ZNF706 SBNO2 ACTN2 SERTAD2 SYVN1 SPP1 UBE3A PTGFRN COL6A1 AUTS2 ARL4C AFAP1L1 TSHZ3 ATP2A3 SLC22A23 HERC5 RSF1 PDK1 ZCCHC3 FOXP4 NFIB IQGAP2 MYOZ3 MLIP SLC38A4 DLST PLXNA4 PLCG1 AKAP7 CXXC5 ATF3 SNX2 USP46 N4BP3 NAP1L1 STARD10 COLEC12 TANC1 CTBP2 AP4E1 ANGPT1 SNRNP48 ZIC5 NUDCD1 VASH1 NIBAN2 PRR15 KLHL25 SEC14L1 PTPN14 GPATCH2 CARM1 TM9SF2 ETS1 HK1 AFAP1 PLEKHA7 TXN2 EVI5L GCFC2 OMA1 SPARC C6orf89 SP8 TTN FNDC3B TRPM7 NSMAF XPNPEP1 BCKDHA RAB33B AEBP2 FTH1 SLC25A4 NDUFC2 ANXA5 SGCE DUSP6 TIMP3 ASTN2 GRIP1 GPR107 SLIT2 GATA6 LIFR UBE2E3 EMP2 MMADHC OSBPL10 RBM26 DAB2IP PTPN13 SMAD6 ARFGEF1 XPO1 GCA HNRNPD TCP10L MSRB3 KIF4B TDRD3 PCCB CYB5B EIF4E FXN TTC39B MAP9 SLC8A2 GBX2 ARHGAP39 DHCR24 PSMA1 P2RY1 CELF1 SIK3 KDR TAB2 JUN FOXK1 PEX14 BUB1 FHIP1A FRS2 TET2 TMTC1 DHX36 UGGT2 ADCK1 LBH ANKRD50 AGK TCF7L2 PHKB FUBP3 NBEA THBS2 SERPINE2 SUPT3H ARAP3 CSRNP1 SBF2 FGD4 PRKAG2 BCL7A ZNF710 F11R BAG2 ECI2 COX6C DPF1 KARS1 TSHZ1 TCFL5 ZNF704 JPH3 EED RIC3 TM4SF1 ATP5F1C UHRF2 MAP3K7 TSC22D2 RFK ZNF532 GHR COX7A2L ZMAT4 SH3YL1 ARHGEF10L SLAIN2 ACVR2A ZNF697 FAM47E-STBD1 EML4 MYO5A GOLGA4 LSM3 MYL12A AKAP11 RARS1 CDH2 CEMIP2 GNB1 GNG2 ARHGEF17 CDS1 FGFR1 BPGM PATL1 PTEN PIK3CB F2RL1 LCLAT1 NRARP PTK2 PSMB1 ETV3 DEDD2 EPPK1 CDC42BPA CELF2 MICAL2 TOP2B RPRM UXS1 FBXW8 CFDP1 MED13 FZD1 NUDT6 GMDS CDIPT DUSP8 KLHL31 TMEM14B PRDX6 CCDC90B ATOX1 PITPNM2 MTRR BPNT2 ADK LPL ITGAV FBXO3 CHST9 KIAA0930 EFNA5 CNOT10 DST ARHGAP18 E2F7 ZFHX2 SORBS1 NAA11 SLC29A3 EFNB2 SMAD4 ANKRD10 SPON1 NFIA CCND3 THOC1 PCDH18 ARB2A TIGD2 NR2F1 TBCA PODXL GMPR DOCK3 TSPAN18 FAM169A CD83 CALCOCO1 PBX1 MMRN2 COL3A1 SMG6 ANXA4 PHTF2 ECEL1 MTAP CRTC1 NTM TRA2B SLC38A9 DGKD DNMT1 ZNF462 JAK1 C1orf198 EPHB4 AASDH CTNNBL1 SPATA13 SUDS3 MYCN TACC1 ABTB3 TBC1D22A PLIN2 PRKG1 CASQ2 NRBF2 RGL1 POLL PARM1 ARNT2 NEDD4 ECT2 FAM131B ZFP36L1 ACTA1 HERPUD2 PALM2AKAP2 TMEM123 NDFIP1 PRRC2C EDNRB SP3 FRG1 AHR DPP4 TCF3 PDLIM3 SALL1 SRI PCDH1 MRPS18A DOT1L NFKB2 ZNF664 QKI ISYNA1 EPB41 SUMO1 DENND1A DYRK1A LIMS1 SLC38A1 RCBTB2 MANEA FAM193A ZNF429 ENAH SIK1 ZFHX3 RAP1GDS1 KCNQ2 PRKCZ AKNA N4BP1 LRRTM4 PKNOX1 ZNF678 SLTM PARP12 ZXDC DIS3L2 ARHGEF16 ALX3 GALNT1 HMGN3 KPNA1 VEGFA GRIP2 MAP7 ATG4C TUT7 DNAJC30 SLMAP RAD23B FAM3C PPP5C AFF1 SAMHD1 WNK1 BARD1 FAT1 ATL2 HINT1 KCNT2 NMNAT2 EHD4 OSTM1 TMEM39B SLC16A1 S1PR1 KREMEN1 CETN3 NID2 BAIAP2 TMEM108 LIMD1 CAST PHF21B PGRMC2 MBOAT1 NFKB1 TRDN SORBS2 RC3H1 TSPAN17 RGS3 NPHP3 TCF12 ZFP42 METAP1D SLC24A5 FLT3LG ANXA6 MAT2B TUSC3 TENT5B METAP1 ASH2L BMP1 THY1 PKP2 SEC24B MYO18A EPS15L1 PTER PCYT1A HACE1 GLIPR2 PARD3 ARHGEF26 SLC8A1 LEPROT PRSS54 SERP1 SLC66A1 STOM ZCCHC24 B3GALT1 MRPL37 PCMTD1 TMCO1 SIPA1L2 RBMS1 BICD1 SFI1 MRPL15 SVIL GDAP1 CCDC80 RBM33 GLI2 GAP43 DYNC1H1 MMUT MACROH2A1 GRTP1 ORC3 PKP4 PTN SND1 CHGA CTNNB1 FAM124A KIDINS220 SHFL SPRY2 FAM20B UACA CENPW PTPN1 RCC2 SMTNL2 SPTLC2 RPA3 RALB CCDC167 EDNRA CBX6 IGF1R OSBPL6 CR1L SRGAP2 KBTBD11 WWTR1 UBR2 NR3C1 FBF1 GRHL3 DPPA5 LDB3 SNX16 GRB10 VAPB LIMK2 FAR2 TLK1 LOXL2 ZNF516 UBE2W MAGI1 NKX2-5 CHSY1 ARHGEF7 PDZRN3 CNOT12 TMEM170B CYRIA ASXL2 C4orf46 CD164 ATP1B1 HDAC7 FHDC1 FKBP9 PLEKHA4 MRPS28 PJA2

Column: NIHMS2001652-supplement-Supplemental_Data_3.xlsx-CHD_DNVs-Upstream_Gene
Genes (2335): NAIF1 IFT43 SEMA3G CASP7 SNAI3 CHST12 ZNF454 MAML1 TIMMDC1 FTSJ3 PLCG1 ODC1 NECTIN1 TEDC1 GIPC3 SLC16A12 SBF1 ABI3 MTMR11 NDUFS6 OTUB1 CEP57 SLC6A16 NDUFB6 PKIG FOXJ2 FAM161A FAM50A CELA3B NEB ARNT GPR84 ECI1 BDH2 TMEM161A C22orf23 STMN4 SCARB2 ISCA2 OAZ2 MYH14 RNF112 MANBA ISLR KCTD16 ANKRD17 PKN1 CCT7 ABAT MYBBP1A ATXN7 TMEM178A ZDHHC12 SNUPN APBA3 OR5AU1 GGT1 SLC20A1 GRAMD2A MPHOSPH9 LARP4 HAPLN3 C17orf100 PCYOX1 MGST2 ARHGAP18 C16orf54 GSG1L KRT13 NHP2 NEO1 GIGYF1 NKAIN1 ENDOG DPM3 CACNA1G OMD RTF1 CRADD LOXL2 MYO1G IGFL1 DCUN1D5 RAB29 AK8 SUPT20H RPP25L HIPK3 WDR76 AMIGO3 LAMA4 AEBP2 GGA3 DNAJC5G EIF2B3 NUP210L IRX4 WDR38 CDK5RAP1 TTC32 NECTIN2 CCDC170 CXCL12 MRPL36 CRB3 GNG12 ROMO1 MORN1 LRRN4CL REX1BD UBE2G2 SH3YL1 FOSL1 MRGPRF MTF1 C16orf89 INO80D CDCA7 WBP4 CMTR1 IFT56 GNGT1 PTGDR2 PRKACG PLAA DAGLB PEF1 TMEM121 FLRT2 ELN TRAPPC11 DOCK1 ANKRD54 VLDLR IL2RA MSRB3 PRSS16 TMEM240 NUP98 XIRP2 TAF6L DNAJA1 TFB2M EIF2AK2 EXOSC5 MOCS3 PPP1R14C NYAP1 CHD7 IFFO1 NSD2 EAPP CAV1 VSNL1 ICAM4 ARL3 SLC16A6 DHX37 TCF15 OR1N1 TNRC6C LONRF1 SACK1A PALD1 FCRL1 PRKRA HCK PFDN1 RPS6KB1 QTMAN ENDOD1 SEC16A CTXN1 SMARCA5 P2RX6 ACTN3 PARVB MRPL57 ZNF771 TGFB1I1 NR1D1 ASPNAT IL17C TFDP1 UVSSA NCKIPSD IL27RA AP2A1 RNF123 CENPV TCP11L2 PLEKHJ1 PABIR2 KIAA0586 PJA1 SOCS1 CAD GAA POLR1A RPS21 NODAL HPS3 FAM209B SEC24B KIF3A SCARA5 SSR3 LLGL1 THSD1 GPR137 BAG1 PIP USP2 ST3GAL3 RNF2 SARM1 ATG9B ZDHHC7 PRKAA2 CA9 ATXN7L3 TOP1MT MST1R NDST1 SNAI1 ZNF836 CNMD TRAF2 CACNG1 OCRL MAST1 RABGAP1 AGAP3 STRIP2 AKAP1 ARHGEF16 TMEM87A WDR37 SLC39A6 WFS1 P2RX3 NIP7 FANCC ACTL10 IER5 KIF11 CNTNAP4 BIRC7 MAP1LC3A BAP1 SNX17 CIBAR2 RAB10 MTX2 DGKI UCP2 KLHL23 SELENBP1 MAP3K3 RPS23 GRK5 JAM3 THAP8 ZP3 NAPG TSGA10IP PYM1 POLN PTK6 DCPS CETP FAR1 GLYCTK ERRFI1 KRCC1 ATP6V1C1 UBE2Q1 KLHDC7B GRK4 PGBD2 ANKRD16 ESYT1 H3C8 PRND CRAT POLR2M BLK DHRS4L2 PTRH1 EIF1B ZFAND2B ZC2HC1B CPEB4 RASAL1 RPL32 HNF1A ZNF646 PLXNA1 CYP20A1 FOCAD TPPP3 HERC3 CELA2B LUM ADCK5 GRHL2 CYP1B1 TRIAP1 FKBP1A TRABD KDM4D EXOC3L4 GPN3 ZNF445 GHRHR SNX24 TCEA1 DNA2 NPW SUPT5H SON TMEM31 PTPA COG7 SENP1 TNFRSF10A PRDM2 GYS2 ZSWIM3 PRR36 ACR MYBPC2 SUB1 CHAMP1 TMEM38A DAB2IP ARID1A SPHK2 CATSPERQ GAST ZCWPW2 SLC44A2 PTMS MYO1F TNS3 MRPS17 POLG GREB1 WDR27 ENTREP1 RGS9 C1QTNF4 CSKMT JOSD1 NRIP2 MYO15A FBXO39 MRPL40 THRA USP6 GFM1 UNC13D MRPL53 FAM186A ATP6V0E2 ZNF48 MEPCE C5orf47 ZNF385C WBP2 XPO1 PRKN PPP2R2A PDLIM1 NDOR1 SLC4A5 NELL1 KCNE1 BLOC1S4 DRC3 ACAD10 TOR3A MTHFR CD55 TMEM60 RBM22 MMP14 SPATA31F1 VMP1 PTPRCAP DRC12 JARID2 USP25 RPL39 EPHB4 CUL3 FBXO30 SHISAL1 CDV3 F13A1 PHACTR4 DENND4C POP5 ZNF639 HES2 FADS2 POLE3 TMEM79 TMEM120A ASIC4 CTNND2 NUP133 UNC50 LTBP3 ELAPOR2 DSE UBE3B ARFGAP3 ANKRD1 LARP6 GLS SHROOM3 CAPS2 ACIN1 MYH13 PHF2 SEMA4B UBQLN4 MSS51 INSL3 SH2D3C CARD14 FBXL3 CLYBL DNAL1 CPSF4L NEK3 MAPK1IP1L COQ4 PTDSS1 PINK1 NBN ARL6IP6 EMILIN2 C21orf58 GRK7 PKD2L1 RPSA SMAD4 GORASP2 RGS12 SYDE1 NPBWR1 B4GALT3 ZNF786 SF3B3 GDF9 CEMP1 MSL3 CST2 ALG9 PPP1R8 DCP2 TGIF2-RAB5IF SLC75A1 RNF113B LYRM1 SNRNP200 ZNF346 CHRNA1 TNNI3K MBOAT4 C6orf89 MAPK14 CELF5 GFM2 RPRD2 TTLL3 SNX14 ABCA4 C11orf91 OAT INTS13 ANKH KANSL1L DDX27 NR4A1 GPR119 RNF38 RGS4 GPR107 ERICH4 TRAP1 QNG1 KATNA1 B3GNT9 TAOK3 ZBTB49 BBS12 UBR3 LMNA SLC47A1 CDC25C NTF3 TTL AFG1L SGSM2 MECOM CLEC4E SRSF9 TMEM200B LPL HVCN1 EP400 TMEM185B COL8A2 C1orf115 KLRG1 CBX3 SLC2A4 SLC1A5 WIPF2 PHF14 HSBP1L1 ARHGEF40 EIF2B4 SUGT1 P2RX4 GPR15 NKX3-1 ERC2 SZRD1 CRACD KIFBP CHRM5 AHSG GNG3 SPOCK2 BRI3BP BICDL1 MBLAC1 UBE2V1 KDM7A AP5M1 PPM1K SDC3 KIF27 TCL1B SLC16A1 HYAL2 CCDC167 CALM3 BEX3 SMG8 CRX SWI5 GRAMD1B TTC9C MAP4K3 S100PBP GPX4 KLHL38 STN1 CCDC47 KLLN ZBTB32 CFL1 PCED1B BCL2L13 TCEANC2 USP30 MMRN1 RBM12 MGAT2 MRPS18A ABHD3 PPHLN1 TNFRSF19 KIF19 HSPD1 TRMT6 KLHL41 FLNB GALNT12 ORC3 RCCD1 DAPK3 CLMB MVP SMTNL2 SYNGR1 CLDN7 STK32C VPS33A TBXA2R HSD3B7 GARIN5A COL4A1 DNAAF1 CUL1 PAIP2B TJP3 RPS6KL1 NEUROG2 CPNE7 KANK3 ELF3 SAE1 PIEZO1 GALNS USP1 C20orf96 HLCS SULT2B1 VPS53 ZNF277 WDR25 FEM1A NPY2R PBRM1 RECQL RALGAPA1 SARAF C3orf70 TEX12 RP9 SGMS1 INKA1 ARHGEF10L REXO1 CTRB2 NKX3-2 CLRN2 LZTR1 CYB561A3 MTFR1L ACTG1 ZNF253 BRD4 TIGAR PAX1 WASHC4 ATP13A4 MTDH TCTA LYPD4 FBXL20 TES THG1L OSTC NPC2 PHGDH IFT46 MEF2D ECEL1 DNAI2 DPF2 TMEM116 SNAPC5 ST7 E2F6 TGM4 XRN2 TRAPPC2 UTP20 MYO7B VILL GPCPD1 MAN2A1 SCO2 ACER1 RSBN1 SCAND1 TOGARAM2 BRI3 CNTF SPIN1 FAM149B1 TCF23 APOL6 CIP2A TARBP1 IAH1 MYZAP LETM1 HAS2 C2orf81 NFIA PLK5 PSEN1 VAV2 EPS15L1 ZNF331 CACNG3 HNRNPC SNRPF HNRNPA3 CARD19 IFT74 PDGFRA SUV39H2 ZBTB11 GPR35 CREM NADSYN1 ATP6V1B2 OLFML2A TM9SF4 TEF CD300A RBM4 NEIL2 ACER2 CYLC2 PPP2R5C SNRK SDE2 TECR PPIL4 TBX4 VPS35L HAUS8 AFAP1L2 CIMIP2B LRRN4 PRSS57 GDPGP1 SLIT2 LCMT2 ADAMTS1 LAP3 PFKP KCNIP1 AP1S1 NEK1 PHLDB1 CELSR3 CUL5 DCTN2 SLC35A2 WDR77 PAGE2B KDM4A PNMT SFSWAP COLGALT1 RHCG H2AC20 CDK20 GMPR2 GMPR SAXO1 PPME1 ZNF576 DIAPH3 FAM209A UTS2 RBM39 TMEM253 DUS2 MRPL11 DCP1B TRPM4 STAC2 VASH2 NOXA1 BGLAP LNX1 PACSIN3 ZNF668 ETF1 LTBP4 SLC38A8 KTI12 SCGB1A1 EFHB TTI2 ATXN1 MAPKAP1 MKX BAHD1 CENPB GABRD MEIG1 SIPA1L2 METAP1 CRTAP ALG6 GJD2 C2CD2L CLPTM1 SPPL2B SEMA3B HCN2 SLC1A7 IL34 MRPL14 EXOC3 ZCCHC10 PSMC2 RSL1D1 RNF183 BCAR1 NDUFAF3 KIF5A SMARCC2 SLC3A2 VPS37A PPP1R3C FAM234B REPS1 BEND4 CD74 ERCC1 SAP25 FAM187B NOL10 CIMAP1C PABPN1 APH1A BAIAP2L1 NR2F2 MAP3K2 IGFBP5 MATCAP2 TRIM44 ZSWIM6 CHD3 SDHC EXD3 DPP3 EIF3B STAU1 TASOR SIRT7 TMEM11 KLKB1 IP6K3 NICN1 MACF1 FXYD6-FXYD2 SCARB1 NUS1 THBD TUBB1 DRC4 BIN3 ZFAND6 PRPSAP1 IL16 PCSK6 WIPI1 GRHPR PITPNC1 MRFAP1 RABAC1 TRIM29 PEBP1 H2BC11 HAL PSMD12 PPP1R1A FSD1 UROD TMEM203 UNC45A SLC36A4 SPOCK1 SNRPE SYNPO2 LIME1 FERD3L MSTN RIN2 ENPP7 RGS10 ABHD1 LIPH CDKL4 PGAP4 MRTO4 FRYL SLC30A2 GFOD2 MED19 NAGK CHMP6 VEZF1 LBP TMEM43 OSBP YPEL1 HBA1 SPMIP10 GLYATL3 SPTBN5 CCR6 AKAP8 EPS8L3 DIAPH1 TSSK3 TEX22 LOXL1 CKB SPC24 ITGA10 BCAM PGRMC2 USP10 SRP54 RBM12B SH3BGRL3 ZNF736 TSSC4 CHKA RAD51 TMTC3 ISX RASSF8 MDM4 TNNT2 AIPL1 CD14 ZBTB7C ZNF710 RPL12 JMY DALRD3 CFAP251 TSGA10 IQCK NSD3 LRP4 CTSH RWDD2B AGO2 ZNF322 LIAS ACADS EFEMP2 NUP58 SFXN2 TMEM223 SREBF2 GPC1 CASP8 SLC22A31 MLANA ARL1 SEC61A2 SAR1B LETM2 HYPK OSBPL7 EIF4B MAN2A2 CUL7 EIF4ENIF1 KRABD2 SEC14L3 METTL22 SPON2 TRIM66 NRXN2 ADCY6 MYL4 SYT17 EPHA2 HNRNPA1 ENO3 PNMA1 SLC18B1 ROBO2 MAPK8 LEPR RBM28 MED26 CGA ZNF384 THYN1 SYCE3 GPR39 ANO2 CDH26 EPHX3 SLC23A1 RCC2 TFPI2 PHETA1 GPN1 NECAP1 NKTR POPDC1 RIPOR3 SPTB ZKSCAN3 PLPP2 ART5 KIFC2 MYO18A TYRO3 PAICS MTNR1A NT5C3A HAT1 CLCNKB GRK6 C1S CDK5R1 TDG MYLK2 GPNMB KIAA0319 SAMD14 EGFL7 KRTDAP ACOX1 APH1B SNAPIN TMEM119 APOC2 DNAJC2 SGSM3 HINT1 ZFPM1 FARP2 JMJD4 C8orf74 COX4I2 PIGU CREB3L3 RSRC1 FSD2 TMEM107 PSMG1 ARHGAP33 H1-1 UBE2T GRINA KY RBL2 CAPNS1 MYOM1 ATP11A ZMAT5 PEBP4 SPATA9 MCRIP2 NTHL1 HSD17B6 CCDC24 PRKAR2A TRIM7 DENND4B CORO2B PLCZ1 FAM114A2 DIO3 SZT2 ALDH4A1 TMEM201 AMN1 MRM3 POLD2 COQ3 HMCES CYP1A1 MEGF8 DHODH DPYSL4 SYCE2 MT2A SPAG9 PAX3 PPP5C FUT5 PPP1R12C CEP19 CDX1 IGFN1 MFSD12 LUC7L3 KLHL27 CDT1 TXNRD2 TRIM72 SLC24A1 ALG5 MBTPS1 AP1M1 P2RY11 UMODL1 GBX1 PNCK FIBCD1 MARCKSL1 CAPN8 RABGGTB ELK3 SLC25A19 SLC25A11 SLC16A8 CARD9 TRIM47 ATP1A1 ADAMTSL4 DPYSL2 MDGA1 DGKA RSBN1L SNAP47 ATAD1 COQ7 CYP27B1 ZZEF1 NDUFV1 MRRF KLHDC10 RNF40 CHRM1 CSAD HAX1 CENPT GIPC2 KCNK9 INTS6L IKZF5 DKC1 MKRN2OS NFE2L2 ADISSP MBD3 DNM1 PEDS1-UBE2V1 RNF6 STARD4 ECM1 MYCBP2 SERGEF MOSMO KRT18 CPLX1 NOS2 VAPA ZNF292 LRFN5 SERAC1 MAPRE1 DEFB1 ING4 GRIN2A CPLX3 ERBB2 NQO2 ERN1 RMND5A CDH13 ZNRF1 RNF31 PLEKHN1 ABCF3 SLC30A9 TOP1 S1PR1 KPNA3 MIGA2 VSIG2 KIAA2013 FAT3 ZMYND15 ILF3 HEXD PTPRJ MMP7 FLACC1 C2orf42 NUP88 CLIC4 ALKBH6 DCAF4L1 IFNAR1 ARID5B TSPAN16 CAPN7 ZNF619 PHLDA3 PPP2CA DDX19A SH3RF3 NIPAL1 MGRN1 FNDC5 NANOS3 NPRL2 VEGFB UNC119 TP73 MRPL35 CAND1 FBXL18 FZD4 PDZD2 C16orf78 XPR1 GAB1 ST3GAL1 GCN1 GAPVD1 CMTM5 CMIP AXIN1 GTF2A1 SLC45A1 LRRC3 C1QL4 RREB1 MMP21 INMT PDPK1 LHFPL4 ITGB4 GMCL1 MVD KLC3 LCK ABCG8 RHOF MFAP3 B4GALNT4 IZUMO4 FAM50B LRSAM1 PPM1G COPB1 ACOT12 A1BG CDH24 PANO1 EVL NPC1L1 PNLDC1 COX10 MGAT5 KLHDC8B APOA5 ESYT2 NME5 COL9A3 XPO5 FAM216A LYPD3 PPEF2 BEST3 RESF1 CNOT10 ZC3HC1 XPC DPEP1 COL16A1 USO1 ENG GPR75 CILP2 RNF213 CDC42SE1 ZNF835 PMS2 GPS1 WRAP53 HENMT1 RASL10B IFIT1 CGRRF1 PIAS4 TSTD2 NOA1 GAK GRIK2 TMEM40 TNK1 AHSP ACE2 AHCY LRRFIP1 PISD ICMT LZTFL1 TSPAN1 CXCR4 ELP2 ISOC1 ATP6V1E2 MYOZ3 IGSF3 PSMC1 SH3BP5 G3BP1 SRPRA MYL3 MGAT4B CFL2 CANX MYBPH GATA6 MMD NAA25 SCGB3A1 EFNA2 FBLL1 CEP131 PLSCR4 MDK RPRD1B EEPD1 NEURL1 MTCH2 CNGA2 SLC16A10 ABCB9 CLCN7 FLRT3 NDUFS5 PRG4 NCAPH2 ADAM11 TEX46 KCNQ5 JPH2 FRS2 JPT1 TNS2 RNF26 HNRNPM ENGASE UPP2 GADD45A HNRNPA2B1 INPP5F MCRIP1 HSD17B7 ISL1 TNFRSF9 CNDP2 ASPH TAB2 CSPG5 RAB40C MAT2B COA8 SIAH3 RAB17 CYTH1 GPR17 FAM131A SLC6A7 DKK4 FREM1 ITFG1 CASKIN1 ATP2A2 LRRC8E NFIC TLCD4-RWDD3 OR6C70 NCAPD2 ABHD8 RBM33 MRPS24 FGF10 RACK1 YWHAG ZNF136 SLC44A3 MT1X NAA15 ERGIC1 TNFAIP6 TRIM2 MFSD11 MRPL30 DDX20 CDHR2 DLL3 UNC5B AKR1D1 STAB1 RARRES2 EIF4G1 RANBP2 YAF2 SLC25A18 DEXI NPY1R MED13L YTHDF3 SLC27A6 MEDAG FOXL1 AMOTL2 AKIP1 PFKM VMA21 MACROH2A2 AP1S3 RAB42 WDR33 ASCL2 SRSF6 H1-5 CFAP61 MTHFD1 ASH1L TMEM181 SIX5 WDR83 UFSP2 SLC6A6 NFE2L1 GLB1L3 LUC7L CALR3 SLC2A14 SLC7A5 DCAF1 CYCS PCDH12 BTBD9 SNX2 UMPS NVL AHRR NCOA3 ZNF750 PLPPR5 SPATS1 KBTBD2 CIAPIN1 GJD4 RAB23 RAPGEFL1 HAPLN4 CHRNA5 PRELID2 SUMO1 C1QTNF3 NGF FOXA3 CATSPERH CYSTM1 PEG10 OS9 ATG16L2 LSG1 BRD1 TMEM63A DDX56 TRPC6 KIF4B CLIP2 ACADVL DNM2 PARM1 ZDHHC18 ALLC ADORA1 PSPH DRG2 PXDC1 KCTD11 CSTB PALM2AKAP2 INTS4 IARS1 CAMP ALKBH2 HPD MTRES1 NDUFS4 SCAMP5 APOA4 WWC1 PRDM16 CCDC158 KIF1B TMED1 LSM3 NCMAP FAM47E B3GALT6 EIF5 DNAJC21 MASP2 ATP2C1 INAFM1 ATOH8 TIMP4 MRPL20 ABHD15 IDE KLHL7 SIPA1 ZNF185 CTTN TMF1 DAAM2 CYP27C1 WSB2 CLUL1 ZNF341 RPGRIP1L SFXN5 CBLC FOXH1 SALL1 STAT5A DDX46 TBX6 ELP5 CASC3 ILDR2 PXT1 TELO2 TRIM65 SSBP4 CDC45 OXA1L NMNAT3 RBM44 CDC16 VWF TEAD4 DRD1 MYOC CSNK1A1L EEF1B2 FBN3 ZSCAN5A RAB5A ZNF431 CABYR C20orf173 UNC5CL LMNB1 LNX2 SAV1 RXRA UBTD1 KANK1 KCNC4 CRB2 DCAF12 SPATA32 GNAI2 CALML4 SMTN COG6 SIN3A MT1B SMPD1 MRPS23 ACTR3 GUCY2D RBBP8NL LDB1 GMPS TMEM230 PER3 SLC25A52 ADCY10 MPRIP MAGEF1 PSMD3 ESCO1 ATG4B POLRMT PPP1R14A CACTIN CPSF4 ACO2 ASB15 PTPN1 CDK19 EME1 U2SURP TRPM5 NDST2 STK36 MED29 SEC23IP DLAT PROM1 MATN3 LASP1NB CIT FBLIM1 SLC9B2 INPP4B COLEC12 DLD GRM2 FOXK1 TAGLN ATF7IP DYRK1B DUSP6 SH3GLB1 ZNF846 TCP10L XPO7 MED30 ZNF76 CHD5 ZRANB3 PTPN21 EDN2 PANK2 SERP1 RNF19A GALNT1 CDC42EP3 MYO10 TNNI1 TNFRSF10C CARHSP1 KMT2E DUSP11 DNAH12 PLA1A WDR97 SLC25A47 FER1L5 AOC3 MRLN TTC3 OR6C76 BRICD5 ATP8A1 CYP7A1 NLRP12 SAT1 ANAPC16 CD200R1 LYZL1 NPLOC4 WNT3A RIMS3 ASPDH LAT2 HNRNPUL1 LCN12 DCXR KPNA6 S1PR3 DCTN4 CHST3 ATMIN PRRC2B UBE2N MLXIP RGS3 LTBR NOLC1 OR2Y1 PRPF40B SF3B2 ATF4 POLM DLK2 MFAP2 PRKAA1 NATD1 PSTPIP2 ITGA9 NKAIN4 ZMYM3 IGDCC3 HGSNAT COL26A1 PTP4A1 PCDHAC2 CLDND1 BTBD19 ADCK2 NDRG3 PDK4 KIAA0825 BBS1 EVA1B CPSF1 DLEC1 C4orf51 PDZD9 MIEF2 PLIN3 DPY19L1 TMEM267 DNAAF19 MASP1 TOLLIP PLEKHH2 ABCD1 MGME1 INTS11 SLC12A8 TNFRSF18 ANKRD61 UTP6 UBALD1 EPRS1 PPFIA3 CAMSAP2 TRMT2A AAMP MPZL1 LMNB2 CELSR2 PDCD4 ORC6 MS4A10 DYNC1I2 SANBR GPN2 ANKMY2 TMEM160 SLC25A4 NPR1 SMG1 POLR3K TFEB PGBD1 GSDME FOXP4 KRAS HMCN1 SATB1 URM1 PNRC1 TESMIN TBX1 NDNF ZNF784 SPTLC1 ZMIZ2 ACO1 ATP2C2 ATF5 ERBB3 GSE1 POLR1C CPVL CAP1 CMTM8 ZNF763 CYFIP2 DEGS1 TTYH2 ZSWIM4 KIAA0232 KCNJ3 TRIM37 PDPR SYNPO USP54 GLYR1 LHX6 PGBDF SLC9D1 B3GNT2 PCED1A KLHL17 RTL8B RND2 KRTAP19-1 PAIP2 ZSWIM7 DFFA UCN3 GTF2I SFI1 FZD2 FAAP20 ADGRE5 ARFGEF2 ZDHHC5 TUBB2B IGFBP3 SOX9 STRIP1 IFT54 ATP6V0E1 TUBGCP6 PCIF1 PAXX TNNT1 ANO8 MTBP RHOQ TBC1D20 TTC7A GJD3 PPP1R13B RCN3 CTSF NIF3L1 EEF1G PPP1R15B GUK1 WDR48 C2CD3 CAMKMT PITX3 FIMP1 ROM1 AP5S1 TMEM258 TRIM55 FAM222B DLX4 KCNMB1 ACAT2 SMAD5 TM4SF18 TTC21A H1-8 STPG3 RPA1 SLC28A1 SCP2D1 SPI1 LGSN YY1 SH2D4B NTMT2 NUDT18 ZNF26 PIP5KL1 MELTF C6orf52 UQCR10 TBATA TOMM40L PDLIM3 MLH3 F2R MCRS1 ACTN4 XPO6 RMDN1 FSCN1 APOOL PSMB2 EPHX1 APAF1 NOTCH3 RGS14 TWIST1 GNG5 UBE2R2 CCDC78 P4HB ATP2A1 NFATC2 CCDC85B OTX1 HBP1 SIVA1 CACNG7 ARHGAP42 FGL1 DARS2 HROB PHB2 R3HDM4 MRPS7 TAFA3 TOB2 ZNF597 RAB6A TMEM215 AHI1 PPP4R2 CFAP119 ANXA2R CD164L2 TIPE1 C2CD4C COLGALT2 CTNNB1 QKI COL1A2 BLOC1S2 DRG1 ITPRIPL2 MTG2 C1D PHIP TMEM196 SEC24A SERBP1 FANCM RERE RAD23B RNF166 ARMC10 NDRG2 ABCC3 PKP4 HSPB3 SUMO3 AAAS BTBD2 CLOCK SLC12A6 ABRACL ACTL9 DERA HAP1 CMKLR1 ZNF319 SLC27A5 TNK2 CHSY1 ARSD RHBDF1 SH3BGRL2 SPX KAT8 ADPRHL1 STAT5B CHRNB1 ANKRD33B PPP1R3B ANKRD13A PDK2 SLC25A40 IL13RA2 RPL37A COX6A2 SMC1B TMEFF1 CLDN12 KCTD15 PSPC1 OR1A1 ZNF592 HFE GCK DNAJB1 GALK2 HAND1 MPC1 HIF1A SLX4 SUPV3L1 ATP5PF TMEM98 TXN2 RPS29 APOA2 ATXN7L2 ANP32E TMIGD1 TFAP4 XRCC3 EMILIN3 NECAB2 CLCN2 SLF2 ACVRL1 PNKD RAF1 RTN4RL1 RHOG TRMT11 DAP3 CBX7 POLR2A NEK9 RSU1 SLC12A1 LDLR GSS CHST11 SHBG GALNT2 AP5B1 MAN2C1 PRKD3 TMPO PHKB ARL5A FSTL3 LRRIQ3 RPF2 EMC10 PMPCA PCID2 POLDIP3 ATP5IF1 IPO11 ZNF250 NRG1 MCM5 ANKRD12 CNOT9 ESR2 SLC5A3 RTP2 GOLGA4 SCUBE2 HS6ST1 KCNAB3 ANGPTL7 ELL3 EVI5 SRSF5 FAU CACNA1S C10orf88 IPO4 GPR37L1 OLR1 B9D1 UQCRB PDIK1L PCBP4 IFT122 NIPBL SLC35E2B PLEKHA4 RUSF1 TECPR1 ALG14 AP3D1 WDTC1 QTRT1 AKIRIN2 PLEC SLC37A3 HAO2 UBTD2 ESF1 EXOC7 RFX2 ATP23 HNRNPH3 MOV10 NNMT ATP1A3 MAST4 SUPT6H PTPN4 SCNN1D BPIFB6 DUSP7 CDC123 KIAA1143 THRAP3 POP1 ZNF584 ZNF44 CSDC2 FDFT1 MCFD2 CATIP TSC22D2 NMRK1 ENOSF1 FEN1 SLC23A3 NDUFA8 JDP2 CACNB3 LEPROTL1 NUP214 LGALS7B ATP1A4 SNIP1 ANKRD63 SYMPK TRIM8 CCDC50 LSMEM1 FNBP1 PTBP1 STING1 PRELP CALD1 MINK1 TTBK2 KIF20A TAFA2 SP3 NABP2 SPTLC2 TARBP2 MISP MTHFS C11orf24 CCN2 CCDC30 STX18 GRIN2C ABRAXAS1 GAPT PTGFRN UBAP2L RPS28 COX6B2 FMNL2 FAXC SH3BP1 ABRAXAS2 PDGFB RGP1 REXO4 NRF1 PGAP3 ITGA7 SSH3 PARL CPA1 SLC8A2 LEO1 HSH2D ISLR2 LACTB SKP1 ZNRF4 ZGLP1 PIK3IP1 ARHGEF37 RPS6KA4 ASXL1 QRICH1 BICRA RNF169 SYPL2 HECTD4 GCC1 GTF2H5 IRF2BPL FBLN5 GLS2 DIPK1B UMAD1 ACTB GET4 PKDCC MUTYH TTN UIMC1 ABRA IPO5 CCDC33 ZDHHC20 TREX1 DDA1 UBE2E3 PRPF19 PARVG CAT EBP CCM2L C19orf33 MYL12A CTSZ CAPN6 GAS2L1 RNASE13 ABI1 NDUFB4 AGL DCST1 WDR86 PCP4L1 SORCS3 OSGIN1 FAHD1 ULK3 CPLX4 PDE2A SUN1 SOX11 TBC1D16 CRLF1 HRH3 WFDC3 BOLA1 ITGAV CRK GIT1 TRPM2 JCAD RHOBTB2 FBXO31 CAPN12 CUX1 AMY2B C1orf216 ADA2 MSH3 MTNAP1 RBM20 EMP1 ZNF845 LAMP1 RGL3 ANGPTL8 TBL2 LPO UQCRFS1 DTNA SAP30 LPP FREM2 ZZZ3 TUB AIFM2 SLC33A1 IGHMBP2 RAP1A SENP7 STARD7 PKNOX1 TEKTIP1 KCND3 ATAD3B FNTB CTDSP2 MALSU1 UPK1A CARNS1 PRSS27 CPNE5 MIX23 SRSF7 NBAS SDHA ISY1-RAB43 DKK3 AOC1 SRGAP3 TANC1 TICAM2 ZFTRAF1 ITGAD CAPRIN1 PRUNE1 ANKRD18A HDAC7 CYP26A1 RPLP1 CCDC107 SMAD6 TIMP3 REC8 RSPO1 PLEKHA2 IFT25 FGL2 MMP2 GIT2 FHIT GPRC5D RPS8 PPFIBP1 FECH CTTNBP2NL DUSP19 RSKR GFPT1 ANO7 TRIM59 SDCBP2 NDUFV3 AGXT2 CPSF3 LITAF PROS1 EHD4 KATNBL1 DENND2A PAF1 ODR4 AP4E1 TIMM50 WDR19 MIB1 PPIL1 DDX43 WDR4 FAT4 GOLT1A TMEM39B FKBP11 UNK HCRTR1 FGF8 DNAJC30 PEX6 RASGEF1C TALDO1 CDH15 SMARCA2 TPM1 EFNB2 ALPK3 FANCD2OS DPP6 COPS3 PRKCG SH3GL1 SLC26A8 H4C6 FGF19 TPRN PPM1A RPN2 RALA UCKL1 AIP ATIC CCDC8 NAV1 PGC SLC37A4 TMEM65 PHYKPL DEFB135 CNBD2 RPN1 FAM193A POLR3A TRMT61B
